Paper: PMC10664724
Source: Rummagene, which extracts columns of genes from supplementary tables. Genes are given as human symbols even where the study used another organism, and not in the table's order.

Column: iovs-64-14-24_s003.xlsx-Supplementary_Table_2-Unnamed_2
Caption: (1) all variants, (2) modifier impact variants, and (3) high and moderate impact variants (**Supplementary Table S1**)  Supplement 3
Genes (20): ABCA1, BCL2L11, CFH, CIMIP1, FADS1, HLA-DQA1, IL2RA, MUC2, POLI, PTPRC, PTPRK, RAD51B, RERE, RING1, TLR1, TNFRSF8, TRIM27, UBE2E2, UNC13D, ZBTB38

Column: iovs-64-14-24_s003.xlsx-Supplementary_Table_3-Unnamed_12
Caption: (1) all variants, (2) modifier impact variants, and (3) high and moderate impact variants (**Supplementary Table S1**)  Supplement 3
Genes (20): ACAD10, APOE, ARHGAP21, B3GLCT, C3, C9, CETP, CFH, CFI, CNN2, COL4A3, COL8A1, LIPC, MMP9, RAD51B, SLC16A8, TGFBR1, TNFRSF10A, TRPM3, VEGFA

Column: iovs-64-14-24_s003.xlsx-Supplementary_Table_4-Unnamed_9
Caption: (1) all variants, (2) modifier impact variants, and (3) high and moderate impact variants (**Supplementary Table S1**)  Supplement 3
Genes (129): ABCB5, ABO, ACO2, ADAD1, ADAMTSL3, ADORA1, AHI1, AP1S3, AQP5, ARHGEF3, ATG5, ATXN2, BACH2, BATF3, BCL3, CADM3, CCL20, CCL22, CD200R1, CD247, CD70, CD80, CEP85, CLEC16A, COL15A1, COL16A1, CXCR5, CYFIP2, D2HGDH, DOCK3, DPP4, DYSF, EEFSEC, ETS1, EYA2, FCER1G, FLG, FOXA3, FOXP1, FURIN, GATA3, GLB1, GSAP, GSDMB, HDAC7, HIVEP1, HIVEP2, IKZF1, IL13, IL2RB, IL33, IL33R, IL4R, IL6R, IRAG1, ITGAV, ITPKB, JAZF1, KIF11, KLF12, KLF2, LBH, LPP, MAP2K4, MAP3K8, MBOAT1, MECOM, MUC16, MYC, MYLK4, NDFIP1, NEK6, NFKBIA, NOD2, NRROS, OSBPL7, OTULINL, OVOL1, PAPOLG, PCP4, PEX14, PITPNM2, PLCL1, PLCL2, PLXNC1, POFUT4, PRAG1, PRKCH, PRR5L, RAD51B, RAPGEF6, RASGEF1A, RCOR1, RIN3, RORA, RTEL1, RTF1, RUNX1, RUNX3, SCAF8, SENP7, SERPINB7, SESN1, SIK2, SLC34A1, SLC7A10, SMAD3, SMAD4, SPATA32, SPPL3, SRGAP2, STAT6, SUOX, TBL1XR1, TNFAIP3, TNFAIP8, TNFRSF11A, TNFSF15, TNFSF4, TRAF1, TRAP1, TSLP, TSPAN8, UBASH3A, WBP1L, ZBTB10, ZC3H12D, ZDHHC12, ZNF365

Column: iovs-64-14-24_s003.xlsx-Supplementary_Table_6-Unnamed_5
Caption: (1) all variants, (2) modifier impact variants, and (3) high and moderate impact variants (**Supplementary Table S1**)  Supplement 3
Genes (15): APOE, BICC1, C3, CCR6, CFH, DENND1B, GPR132, HTRA1, KAZN, LMF1, MCM6, MEGF9, NCKAP1, NEBL, PARK7
